Paper: PMC12036049
Source: Rummagene, which extracts columns of genes from supplementary tables. Genes are given as human symbols even where the study used another organism, and not in the table's order.

Column: mmc2.xlsx-Table_S2-The_top_100_ICH-related_genes
Genes (89): ACE, ACTA2, ACVRL1, ADA2, ALB, APOB, APOE, APP, BRAF, CCM2, CCNH, CD209, CD36, CDH2, CFH, CFI, COL4A1, COL4A2, CRP, CST3, CXCL8, EGFR, ENG, ESAM, F10, F11, F13A1, F2, F3, F5, F7, F8, F9, FBN1, FGA, FGB, FGG, GDF2, GFAP, GGCX, GP1BA, GP6, GSN, GSR, HMOX1, IFNA1, IFNG, IL10, IL1B, IL6, ITGA2, ITGB3, ITM2B, JAK2, KAT6B, KRAS, KRIT1, MMP9, MTHFR, NOS3, NOTCH3, OXT, P2RY12, PDCD10, PIK3CA, PLAT, PLOD3, PROS1, PSEN1, RASA1, RNF213, SERPINA3, SERPINC1, SERPINE1, SERPINF2, SH2B3, SMAD4, SST, STAT3, TGFB1, TGFB2, THSD1, TIMP3, TLR4, TNF, TP53, VEGFA, VKORC1, VWF
